Paper: PMC12495770
Source: Rummagene, which extracts columns of genes from supplementary tables. Genes are given as human symbols even where the study used another organism, and not in the table's order.

Column: 13072_2025_633_MOESM1_ESM.docx-2-ENSEMBL_ID; 13072_2025_633_MOESM1_ESM.docx-2-Gene
Genes (123): ABL1, ANAPC1, ANAPC10, ANAPC11, ANAPC13, ANAPC2, ANAPC4, ANAPC5, ANAPC7, ATM, ATR, BUB1, BUB1B, BUB3, CCNA1, CCNA2, CCNB1, CCNB2, CCNB3, CCND1, CCND2, CCND3, CCNE1, CCNE2, CCNH, CDC14B, CDC16, CDC20, CDC23, CDC25A, CDC25B, CDC25C, CDC26, CDC27, CDC45, CDC6, CDC7, CDK1, CDK2, CDK4, CDK6, CDK7, CDKN1A, CDKN1B, CDKN1C, CDKN2A, CDKN2B, CDKN2C, CDKN2D, CHEK1, CHEK2, CREBBP, CUL1, DBF4, E2F1, E2F2, E2F3, E2F4, E2F5, EP300, ESPL1, FZR1, GADD45A, GADD45B, GADD45G, GSK3B, HDAC1, HDAC2, MAD1L1, MAD2L1, MAD2L2, MCM2, MCM3, MCM4, MCM5, MCM6, MCM7, MDM2, MYC, ORC1, ORC2, ORC3, ORC4, ORC5, ORC6, PCNA, PKMYT1, PLK1, PRKDC, PTTG1, PTTG2, RAD21, RB1, RBL1, RBL2, RBX1, SFN, SKP1, SKP2, SMAD2, SMAD3, SMAD4, SMC1A, SMC1B, SMC3, STAG1, STAG2, TFDP1, TFDP2, TGFB1, TGFB2, TGFB3, TP53, TTK, WEE1, WEE2, YWHAB, YWHAE, YWHAG, YWHAH, YWHAQ, YWHAZ, ZBTB17
